Paper: PMC10617825
Source: Rummagene, which extracts columns of genes from supplementary tables. Genes are given as human symbols even where the study used another organism, and not in the table's order.

Column: cm9-136-2573-s001.docx-0-Genes
Caption: Supplemental Digital Content
Genes (10): PTGS1, SLCO2A1, ADRB2, CYP2D6, ADRB1, GMDS, ABCC4, ABCB1, PTGFR, MLIP
